Source: Rummagene, which extracts columns of genes from supplementary tables. Genes are given as human symbols even where the study used another organism, and not in the table's order.

Genes (5): IL15 IL2 IL4 IL7 IL9
Column: JIR2025-8890939.nxml-Table_1-Interleukin_IL

Paper: PMC12240660
